Paper: PMC7343010
Gene lists read by software from the paper's tables and supplementary files (Rummagene). Names were converted to human gene symbols, whatever the organism studied; row order is not kept.

Column: cjh-40-04-288.nxml--抗原
Caption: 1．免疫分型结果：伴t（15;17）（q22;q21）和（或）PML-RARα或RARα阳性的798例APL患者的免疫表型结果见**表1**  798例急性早幼粒细胞白血病患者的抗原表达情况[例（%）]CD33CD34HLA-DRCD117CD123CD9CD13CD38CD15MPOCD64CD2CD7CD56
Genes (13): CD33, CD38, MPO, FUT4, KIT, CD9, NCAM1, CD7, IL3RA, FCGR1A, CD2, CD34, ANPEP
